Paper: PMC12183866 (part 4 of 4)
Gene lists read by software from the paper's tables and supplementary files (Rummagene). Names were converted to human gene symbols, whatever the organism studied; row order is not kept.

Column: 13059_2025_3638_MOESM11_ESM.xlsx-TAGs_CellType-01_HSC
Genes (49): PMAIP1, APBA2, CXCL3, ISG15, CST7, LGALS1, H2AC6, HPGDS, CLEC11A, JUNB, RGS18, H4C3, PF4, RGS1, GFI1B, CXCL2, PPBP, S100A11, KLF6, CD9, TNFAIP3, IGSF10, MMRN1, GSN, ITGA2B, SPINK2, IFITM3, CDKN2A, FCER1A, HEMGN, ZNF385D, CST3, CTSW, LTC4S, GTF3C5, NUCB2, EGR1, HOPX, IGLL1, ZBTB16, RAB27B, HPGD, CD84, CYTL1, IL1B, SOX4, GATA2, TNFRSF4, FCER1G

Column: 13059_2025_3638_MOESM11_ESM.xlsx-TAGs_CellType-02_Early_Eryth
Genes (49): RGS1, IGLL1, ZNF385D, H4C3, NUCB2, GFI1B, PPBP, PF4, LTC4S, S100A11, CST3, ZBTB16, GTF3C5, FCER1A, CD84, CLEC11A, SPINK2, CXCL2, LTB, PMAIP1, HBB, KLF6, GATA2, HPGDS, TNFAIP3, GSN, CYTL1, JUN, HBA1, RAB27B, CST7, IL1B, CCL5, ISG15, CD7, PRSS57, ITGA2B, IGSF10, CTSW, RGS18, PCNA, CDKN2A, LGALS1, CD9, SOX4, HOPX, H2AC6, FCER1G, HBA2

Column: 13059_2025_3638_MOESM11_ESM.xlsx-TAGs_CellType-03_Late_Eryth
Genes (49): PCNA, CMC1, NOG, ARPP21, S100A11, SLC25A37, CD7, P2RX5, DNTT, CTSW, NUCB2, CD3D, JUN, AP3M2, PRSS57, ITM2C, EGR1, TNF, CACNA1G, RGS1, PMAIP1, SERPINF1, LGALS1, AHSP, CHI3L2, HBB, FLT3, SCGB3A1, LYAR, SPRY1, IL32, MDK, SPINK2, H2AC6, MZB1, CLEC11A, TYMS, KLF6, MYL4, BCL7A, TUBA1B, VPREB1, JUNB, LTB, SOX4, HBA1, MGST1, HPGDS, HBA2

Column: 13059_2025_3638_MOESM11_ESM.xlsx-TAGs_CellType-04_Early_Baso
Genes (49): HBA2, SLC25A37, GATA2, PRSS57, HBA1, JUNB, CHI3L2, ARID5B, SOX4, TNF, LGALS1, CSTA, IFITM3, CLEC11A, S100P, TUBA1B, HPGDS, CD3G, JUN, FCER1G, SCGB3A1, S100A9, IGLL1, CLC, CYSTM1, CLEC7A, HP, ZBTB16, PYHIN1, LTB, ELANE, VPREB1, HBB, SPRY1, CD7, ETS1, ARPP21, H4C3, IL7R, NUCB2, NKG7, S100A8, MZB1, C5AR1, KLF6, RGS18, PMAIP1, P2RX5, CST7

Column: 13059_2025_3638_MOESM11_ESM.xlsx-TAGs_CellType-05_CMP_LMPP
Genes (49): ITM2C, LTB, HOPX, FLT3, EGR1, TUBA1B, HBB, PYHIN1, HLA-DPA1, H1-2, CEBPD, IGSF10, RGS1, FCER1A, PMAIP1, NUCB2, MZB1, IFITM3, MGST1, TPSAB1, CLEC11A, IL1B, H4C3, SPINK2, HBA1, HBA2, IGLL1, DNTT, GATA2, CTSW, RGS18, NEGR1, JUNB, SPON2, TYMS, H2AC6, PCNA, SOX4, HPGDS, CTSG, DUSP1, SPNS3, KLF6, CPA3, RGCC, JUN, LGALS1, PRSS57, HLA-DRA

Column: 13059_2025_3638_MOESM11_ESM.xlsx-TAGs_CellType-06_CLP_1
Genes (49): HBA2, SPNS3, IL7R, H1-2, NEGR1, HOPX, IGSF10, DUSP1, HBA1, SPINK2, C12orf75, JUN, TYMS, SOX4, PMAIP1, SPON2, GATA2, KLF6, CLEC11A, MGST1, PCNA, LGALS1, DNTT, TUBA1B, NUCB2, SUCNR1, CPA3, FCER1A, ITM2C, H4C3, MZB1, MEST, RGS18, ACY3, HLA-DPA1, TCF4, FLT3, EGR1, VPREB1, HLA-DRA, PRSS57, RGS1, PYHIN1, HBB, HPGDS, IFITM3, H2AC6, BCL7A, LTB

Column: 13059_2025_3638_MOESM11_ESM.xlsx-TAGs_CellType-07_GMP
Genes (49): HBA2, SPON2, LEF1, IFITM3, NUCB2, PMAIP1, MGST1, FLT3, ACY3, HBB, CTSG, CCL3, SPINK2, PTGS2, HLA-DPB1, IL32, RGCC, RGS18, CPA3, LMNA, TPSAB1, C12orf75, HOPX, H4C3, LTB, HLA-DPA1, ITM2C, MPO, CD9, RHOB, CEBPD, RGS1, TYMS, PRSS57, SOX4, RCAN3, PCNA, NKG7, CLEC11A, CD79A, H1-2, DNTT, CST3, KLF6, EGR1, IL1B, LYZ, LGALS1, FCER1A

Column: 13059_2025_3638_MOESM11_ESM.xlsx-TAGs_CellType-08_GMP_Neut
Genes (49): BDNF, MFAP4, NKG7, CSTA, CPA3, EGR1, HGF, PRSS57, JUNB, ELANE, CTSG, PCNA, GPR183, MGST1, SOX4, PMAIP1, KLF6, DUSP1, FLT3, ITM2C, LYZ, COTL1, HBA2, S100A11, IRF8, MNDA, RGCC, PTGS2, HBA1, DNTT, SPINK2, SRGN, VPREB1, RGS18, LGALS1, CLEC11A, JUN, CST7, CEBPD, IFITM3, FCER1A, MPO, SUCNR1, CD84, NUCB2, MZB1, CFD, CD3D, HBB

Column: 13059_2025_3638_MOESM11_ESM.xlsx-TAGs_CellType-09_pDC
Genes (49): JUNB, IFITM3, TNFRSF4, MGST1, CST3, CEBPD, EGR1, ARPP21, CD7, H4C3, CCL3, MZB1, PRSS57, PTGDS, HBA2, SOX4, H2AC6, PMAIP1, NUCB2, RGS18, CD9, AP3M2, HBB, IGSF10, CDKN1C, SPINK2, RGCC, HBA1, FLT3, ITM2C, TPSAB1, SCGB3A1, MDK, NKG7, CTSW, PYHIN1, ZBTB16, JUN, CLEC11A, LTB, KLF6, RHOB, HLA-DRB5, PPP1R14B, LGALS1, HPGDS, IL7R, VPREB1, RAB27B

Column: 13059_2025_3638_MOESM11_ESM.xlsx-TAGs_CellType-10_cDC
Genes (49): JUN, GSN, DAAM1, TUBB1, PCNA, H4C3, AGR2, CD84, HLA-DRB5, JUNB, SOX4, ISG15, VSIG4, FCER1G, ZBTB16, HLA-DQB1, LGALS1, H2AC6, NKG7, PF4, GP9, HLA-DMB, HLA-DQA1, CLEC11A, CCL5, RGS1, SPON2, LTB, SPINK2, TNFAIP3, C12orf75, S100A11, RAB27B, GFI1B, CD9, IL1B, PPP1R14B, ITGA2B, HLA-DRA, CXCL3, PPBP, HBB, GTF3C5, RGS18, PMAIP1, HOPX, FCER1A, HPGDS, GATA2

Column: 13059_2025_3638_MOESM11_ESM.xlsx-TAGs_CellType-11_CD14_Mono_1
Genes (50): PGLYRP1, CFD, LTB, MNDA, CAMP, CLEC11A, ELANE, HP, H4C3, NKG7, LYZ, SUCNR1, HBB, S100P, S100A9, CYBB, CSTA, VNN2, PCNA, HBA2, FPR1, FGR, LEF1, NAMPT, C5AR1, S100A8, CLC, CD3D, G0S2, CYSTM1, IL32, MGST1, RHOB, TNF, CLEC7A, PRSS57, FCER1G, S100A12, ETS1, SOX4, RGS18, FGL2, CST7, IFITM3, NUCB2, S100A11, LGALS1, SPINK2, PMAIP1, CDA

Column: 13059_2025_3638_MOESM11_ESM.xlsx-TAGs_CellType-12_CD14_Mono_2
Genes (50): SPINK2, PRSS57, SOX4, CXCL2, CTSW, TNFAIP3, GTF3C5, FCER1A, PPBP, GATA2, GSN, CLEC1B, NUCB2, RGS18, LTB, PF4, TNF, CCL5, RAB27B, CD9, PMAIP1, GFI1B, HOPX, CDKN2A, SRGN, ITGA2B, HPGD, FCER1G, ISG15, ZBTB16, NKG7, H2AC6, H2BC12, APBA2, HEMGN, PPP1R14B, LYAR, TNFRSF4, CYTL1, H4C3, TUBA1B, IGSF10, CST7, LGALS1, HPGDS, CST3, CD84, IFITM3, LTC4S, CLEC11A

Column: 13059_2025_3638_MOESM11_ESM.xlsx-TAGs_CellType-13_CD16_Mono
Genes (49): CYSTM1, S100A8, PLAUR, FCER1G, COTL1, SRGN, LEF1, KLF6, BIRC3, CFD, RGS18, CCL3, APOBEC3A, SOX4, LGALS1, CDKN3, C5AR1, PMAIP1, H1-2, FGL2, S100A6, IL32, H2AC6, TNNT1, TUBA1B, G0S2, ARHGEF10, IFITM3, LTB, CD14, FLT3, MNDA, CD3D, LYZ, CYBB, GTF3C5, TUBA4A, CLEC7A, S100A9, HBB, CDA, DUSP1, HBA2, HBG1, CCL4, CYB5D2, CST3, S100A11, SYNE2

Column: 13059_2025_3638_MOESM11_ESM.xlsx-TAGs_CellType-14_Unk
Genes (50): FCER1G, RGS18, CCL5, PMAIP1, GFI1B, LYZ, ZBTB16, LGALS1, H4C3, PPBP, S100P, G0S2, CLC, CD14, S100A8, S100A11, NKG7, CAMP, ETS1, CLEC11A, IFITM3, CST7, KLF6, S100A9, NUCB2, HBA2, HPGDS, MNDA, CST3, CXCL2, CLEC7A, C5AR1, IL32, PCNA, CFD, LTB, CSTA, SERPINA1, HBB, ELANE, TNF, SOX4, PRSS57, CYSTM1, FCER1A, CDA, FGR, CD3D, HBD, LEF1

Column: 13059_2025_3638_MOESM11_ESM.xlsx-TAGs_CellType-15_CLP_2
Genes (49): PYHIN1, CLEC11A, IGLL1, CD7, CD9, TSC22D1, AP3M2, MZB1, DNTT, HLA-DRA, CCL3, RNF157, HBA1, KLF6, HBB, JUN, MYC, TCF4, SOX4, LGALS1, FLT3, HGF, JUNB, ITM2C, CDKN1C, PRSS57, ARPP21, SPNS3, MFAP4, TNF, FCER1A, PMAIP1, TYMS, C12orf75, VPREB1, CD3D, SUCNR1, NKG7, APP, LTB, NUCB2, H4C3, ARID5B, MGST1, HBA2, SCGB3A1, HLA-DMB, DUSP2, TRAT1

Column: 13059_2025_3638_MOESM11_ESM.xlsx-TAGs_CellType-16_Pre_B
Genes (49): SOCS2, ARPP21, SOX4, HBB, CST7, C1QTNF4, EGR1, AEBP1, CLEC11A, HPGDS, PRSS57, TNF, RGS18, IKZF2, IGLL1, H2AC6, JUNB, VPREB1, ITM2C, RGS1, FLT3, HLA-DQA1, CD3G, HRK, MEST, HBA1, NUCB2, LGALS1, MZB1, CD7, APP, BLVRB, PMAIP1, RAB27B, PYHIN1, HBA2, IL7R, GATA2, RAB30, JUN, VPREB3, HLA-DRB5, KLF6, LTB, GFI1B, BCL7A, PRDM1, RGS2, HLA-DRA

Column: 13059_2025_3638_MOESM11_ESM.xlsx-TAGs_CellType-17_B
Genes (49): SERPINF1, CD79A, PMAIP1, MZB1, SOX4, EGR1, PRSS57, HBB, HLA-DRB1, SPINK2, TCF4, HBA1, CD9, APP, CDKN1C, LTB, CLEC11A, PPBP, HLA-DRA, RAB27B, PLD4, H1-2, PYHIN1, IGLL1, SLC25A37, LGALS1, KLF6, HPGDS, HBA2, MFAP4, AHSP, ARPP21, C1QTNF4, CD3D, CD7, ZBTB16, ITM2C, MGST1, JUN, PF4, TUBA1B, VPREB1, CLU, FLT3, MS4A1, NUCB2, PRKAR2B, CTSW, HLA-DRB5

Column: 13059_2025_3638_MOESM11_ESM.xlsx-TAGs_CellType-18_Plasma
Genes (49): IGLL1, RGS1, LGALS1, CA1, SCGB3A1, GZMB, SLC25A37, HBA2, IGLL5, ITM2C, PRSS57, CD79A, CD7, BCL11B, CTSW, ZNF385D, ARPP21, C12orf75, NPW, MFAP4, SOX4, GATA2, S100A11, KLF6, CLEC11A, CTSG, HBA1, ZBTB16, BCL7A, LEF1, VPREB1, JUNB, NKG7, MZB1, HBB, PYHIN1, HPGDS, JUN, TNFRSF4, P2RX5, TUBA1B, FCER1A, PMAIP1, KRT1, AEBP1, H2AC6, RGS18, CLSPN, LTB

Column: 13059_2025_3638_MOESM11_ESM.xlsx-TAGs_CellType-19_CD8_N
Genes (48): HLA-DRA, DSEL, TSC22D1, CD7, CCL3, HLA-DPB1, CLEC7A, JUNB, H4C3, HBB, H2AC6, PIK3IP1, IL7R, MATK, P2RX5, SOX4, OSBPL10, CLEC11A, SLC25A37, MZB1, SOCS2, DUSP2, HGF, ZNF385D, SPON2, IGLL1, JUN, BCL11B, AEBP1, PMAIP1, CAMK4, NPW, BCL7A, GRB14, CD84, LTB, IFITM3, CD6, CTSW, PRSS57, KLF6, FABP3, CD3G, NKG7, CD9, VPREB1, CLDN5, SCN3A

Column: 13059_2025_3638_MOESM11_ESM.xlsx-TAGs_CellType-20_CD4_N1
Genes (48): ARID5B, JUN, AP3M2, LGALS1, TNFAIP3, CTSW, RGS1, VPREB1, HES4, TNF, SOX4, IGLL1, MGST1, HBB, TNFRSF18, SPON2, SLC25A37, ADAM28, RGS18, CD7, CTSG, EGR1, BCL7A, CLEC11A, PRSS57, HBD, S100A11, FCER1A, PMAIP1, IGSF10, TUBA4A, NUCB2, LYAR, LTB, KLF6, SPNS3, MZB1, IL32, AFF3, ZNF385D, HBA2, ARPP21, SCGB3A1, SPINK2, FLT3, CD9, JUNB, HPGDS

Column: 13059_2025_3638_MOESM11_ESM.xlsx-TAGs_CellType-21_CD4_N2
Genes (48): GATA2, ZBTB16, GATA3, VPREB1, SOX4, ARPP21, CD7, JUN, CCL5, CA1, MZB1, H2AC6, IGSF10, IL7R, SH3BP5, LEF1, CLEC11A, HBG1, IRF8, SPRY1, TNFAIP3, ETS1, IGLL1, RGS1, LGALS1, PMAIP1, SCN7A, LYAR, HES1, CTHRC1, H1-2, LTB, EGR1, NUCB2, S100A11, CCL3, CHI3L2, HBB, TUBA1B, HES4, H4C3, GTF3C5, KLF6, HPGDS, HBA2, IFITM3, PYHIN1, SLC25A37

Column: 13059_2025_3638_MOESM11_ESM.xlsx-TAGs_CellType-22_CD4_M
Genes (49): LEF1, CPA3, IL32, NUCB2, ITM2C, PPBP, H4C3, IFITM3, RGS18, FLT3, S100A11, HPGDS, TUBA1B, H1-2, GFI1B, HOPX, PRSS57, CCL5, JUNB, IGLL1, MGST1, LTB, IL1B, CD7, RHOB, HBB, CTSW, HBA2, PMAIP1, LGALS1, RGS1, EGR1, SPINK2, LMNA, SOX4, ARPP21, JUN, DNTT, KLF6, TPSAB1, NKG7, CLEC11A, CST3, PYHIN1, TNFRSF4, P2RX5, TNFAIP3, CD9, ZBTB16

Column: 13059_2025_3638_MOESM11_ESM.xlsx-TAGs_CellType-24_CD8_CM
Genes (50): PPBP, ADAMTS6, H4C3, HBA2, HBA1, GZMA, IGSF10, GZMH, PMAIP1, AP3M2, RGCC, EGR1, LGALS1, CD8B, HBB, CD8A, MZB1, TNFAIP3, LTB, COTL1, IL32, FCER1A, AQP3, CTSG, CCL3, PTGDS, CLEC11A, ITM2C, DNTT, DUSP2, CCL4, KLRF1, GFI1B, RGS18, RGS1, FLT3, SYNE2, FGFBP2, TCHH, PF4, IGLL1, CST7, KLF6, CCL5, S100A11, SOX4, HLA-DPB1, NKG7, CD7, SPINK2

Column: 13059_2025_3638_MOESM11_ESM.xlsx-TAGs_CellType-25_NK
Genes (49): KLRB1, RAB27B, CLIC3, GIMAP7, CCL5, LAT, FCER1G, IFNG, CD7, TNF, RORA, HEMGN, HOPX, SPRY1, TNFRSF4, DUSP5, GTF3C5, PRF1, IL32, CST7, CMC1, KLF6, SCGB3A1, DDIT4, ITGA2B, SPINK2, S100A6, LTC4S, CST3, CYTL1, NKG7, SOX4, CLEC11A, ZBTB16, PIK3IP1, CKS1B, HPGDS, TNFAIP3, FCER1A, LTB, MMRN1, S100A11, BLVRB, HPGD, JUNB, KLRC4, IKZF2, CCL3, PMAIP1

Column: 13059_2025_3638_MOESM11_ESM.xlsx-TAGs_CellType-26_Unk
Genes (47): HPGDS, S100A11, PRSS57, PPBP, H1-2, RGS1, NKG7, CD19, LGALS1, AGR2, CD79B, PCNA, MS4A1, CD84, RGS18, IGLL1, H2BC12, IGSF10, CST3, PRDM1, ISG15, CLEC11A, TNF, CD7, HLA-DPB1, CD68, TUBA1B, IGLL5, HBA2, CXCL2, ZNF385D, CD79A, NUCB2, HLA-DRB5, SOX4, CCL5, CA2, SPON2, LTC4S, HLA-DQA1, CXCL3, DUSP2, HBB, FCER1G, ZBTB16, LTB, H4C3

Column: 13059_2025_3638_MOESM11_ESM.xlsx-TAGs_MPAL-a_Progenitor-slot_1
Genes (50): MPO, GNG11, S100A6, DUSP1, GALNTL5, CRHBP, JUNB, MYOM2, SPINK2, TYMS, BCL7A, MGST1, SPNS3, KLF6, H1-2, IFITM3, NEGR1, IFI6, SRGN, TEKTIP1, LGALS1, BLVRB, RNF157, H1-0, RTKN2, VNN2, HOPX, TPSAB1, CTSG, ZNF80, PPBP, ITM2C, GIMAP7, RHOB, IL1B, ALAS2, NKG7, S100P, UGT2B17, JUN, CXCL13, ARPP21, PRSS57, COL1A2, HLA-DRA, H4C3, HLA-DPA1, IL3RA, CPA3, PIP

Column: 13059_2025_3638_MOESM11_ESM.xlsx-TAGs_MPAL-a_Progenitor-slot_2
Genes (47): PCDH10, CA14, ANKRD62, HOXB1, KRT5, TSHZ2, CPO, FCGR3A, KLRD1, RCAN3, VCAM1, AVP, FMO2, LAIR2, AHSP, GZMA, MYL4, SLPI, LEF1, CD1C, FRZB, FCRLA, SPRY1, PNLIPRP1, HOXD11, OLFML3, PCED1B, LRRTM4, FGR, GIMAP7, ISLR, FABP3, IL32, TNFRSF18, PRR18, SRRM3, CCR10, SLC38A8, POU3F1, CAV1, NUTM2B, FCN1, TOP2A, FFAR3, S100A14, LAG3, NRXN1

Column: 13059_2025_3638_MOESM11_ESM.xlsx-TAGs_MPAL-a_Progenitor-slot_3
Genes (48): ANKRD62, COL19A1, HLA-DPA1, CD8B, SLC38A11, KLRC4, SEC14L5, CLC, SAA1, MS4A2, MPEG1, NR4A2, HBD, LGALS3, MMP8, TCF4, PRG2, MYBL1, IRF8, HOPX, PPP1R1A, DSP, IL20, GAS6, NXPH4, DNTT, HLA-DMB, HLA-DRB1, SELENBP1, SLC11A1, VWA5B2, PCDHA12, LGALS1, SLCO2B1, HLA-DPB1, CNRIP1, CD8A, RGCC, ZNF705A, IFIT2, PMAIP1, HLA-DRA, NUCB2, OR2K2, MS4A1, HLA-DRB5, CD14, GRB14

Column: 13059_2025_3638_MOESM11_ESM.xlsx-TAGs_MPAL-a_Progenitor-slot_4
Genes (47): NOG, KRT1, PRSS57, IGSF11, TYMS, FLT3, NEIL1, APBA2, CST3, CA1, TUBA1B, H2BC12, CCNB2, SMPD3, SLFN5, LDLRAP1, SNX22, SPNS3, OTUD6A, COL4A5, MGST1, HS3ST2, SOX4, HBA1, APP, KLF6, BCL7A, TPSAB1, CES1, SLC4A1, TNFSF11, LAT, PCNA, C12orf75, TCF4, CEACAM6, CTSG, PPP1R14B, CD9, PPP1R27, BLK, NUCB2, MT1X, KIAA1210, DAAM1, BCL11B, DBX2

Column: 13059_2025_3638_MOESM11_ESM.xlsx-TAGs_MPAL-a_Progenitor-slot_5
Genes (49): ADAM28, DUSP1, H1-2, RGCC, KLF6, DNTT, TUBA1B, EGR1, JUN, GATA2, CRIP1, NUCB2, HOPX, IL1B, TCF4, PRSS57, CTSW, MGST1, IFITM3, DUSP2, TSC22D1, PTGS2, HLA-DPB1, JUNB, CD68, HLA-DRB1, SRGN, GSN, H1-0, NR4A2, CST3, RGS1, SPINK2, HLA-DPA1, ITM2C, HLA-DRA, IRF7, FLT3, PLAUR, SPON2, LGALS1, FCER1G, RHOB, PRDX2, SOX4, PMAIP1, CEBPD, HLA-DRB5, COTL1

Column: 13059_2025_3638_MOESM11_ESM.xlsx-TAGs_MPAL-a_Progenitor-slot_6
Genes (49): OR2D2, HLA-DRB1, GATA2, VPREB1, TSC22D1, DNTT, CD68, BLNK, SLC40A1, PRSS57, ARID5B, TNFAIP3, ITM2C, GZMB, CACNA1G, TSPO2, IRF8, KLF6, C12orf75, PRSS3, SPIB, LTB, NR4A2, LGALS1, NUSAP1, PRDX2, SOX4, COTL1, SPON2, SPINK2, JUNB, CEBPD, IL1B, HLA-DPB1, H1-2, PMAIP1, H1-0, NUCB2, JUN, IFITM3, TYMP, HLA-DPA1, CD84, HLA-DRA, BIRC3, LYZ, CTSW, BLVRB, SRGN

Column: 13059_2025_3638_MOESM11_ESM.xlsx-TAGs_MPAL-a_Progenitor-slot_7
Genes (46): AMY2A, CYSTM1, MYBL1, LRRTM4, TGM3, POTEI, RGS1, ABCG5, ANKRD62, OR1J1, ADM, PCSK1, GNLY, LINGO4, S100A11, CPO, CLEC1B, MMP8, FXYD1, SDC1, CLIC3, PEG10, CYP1B1, FXYD2, AGR2, IFNB1, SCN3A, ADRA1A, HSPA6, IFI44L, CR2, SLC11A1, CLCA1, RRM2, FOXG1, CKS1B, CRP, FCRL6, JUN, CDC20, DMRTB1, GNG12, CNRIP1, CMTM8, GSN, CTHRC1

Column: 13059_2025_3638_MOESM11_ESM.xlsx-TAGs_MPAL-a_Progenitor-slot_8
Genes (49): KLF6, SLC11A1, HLA-DQA1, CD84, GAS6, SPTSSB, HLA-DPA1, TSC22D1, MPEG1, HLA-DMB, HLA-DPB1, CD8A, HOPX, NCR3, MMP8, B3GNT6, TMCC2, HSPA6, RHOB, DUSP2, DNTT, PRSS57, FLT3, LGALS1, CCL7, BIRC3, CNRIP1, MS4A3, NR4A2, MATK, IL20, CLC, ISG15, EGR1, NUCB2, GATA2, HLA-DRB5, HLA-DRA, HLA-DRB1, SLC38A11, IFITM3, SOX4, VPREB1, KLF4, RGCC, LMNA, TYMP, GSN, FCER1A

Column: 13059_2025_3638_MOESM11_ESM.xlsx-TAGs_MPAL-b_Progenitor-slot_1
Genes (49): LYAR, S100A6, DUSP1, TEKTIP1, HPGDS, ITM2C, MGST1, BCL7A, MFAP4, BCL11B, CRHBP, SPINK2, SLC39A12, LGALS1, CPA3, ADAMTS6, CCNB1, KLF6, HBB, AP3M2, CTSG, IFI6, JUNB, RNF157, COL1A2, HBA2, GIMAP7, H1-0, JUN, SUCNR1, BLVRB, CLEC11A, PRSS57, H4C3, PPBP, NKG7, RGS18, ARPP21, NEGR1, PIP, VNN2, TYMS, HSPA1A, MEST, MZB1, SPNS3, S100P, IFITM3, GALNTL5

Column: 13059_2025_3638_MOESM11_ESM.xlsx-TAGs_MPAL-b_Progenitor-slot_2
Genes (46): ADAM23, FABP3, IFIT1B, RBP7, FCN1, ADTRP, RCAN3, TEX35, CD5L, PNLIPRP1, AVP, PCED1B, ANKRD62, FCGR3A, NUTM2B, LEF1, TSHZ2, VCAM1, LRRTM4, ODF4, FGR, AHSP, TOP2A, FCRLA, HOXD11, TNFRSF18, CAV1, HRNR, FMO2, CD1C, ARHGAP24, CHN1, LAIR2, ISLR, SLC38A8, EBF1, LAG3, OLFML3, PROP1, FRZB, BTLA, PRR18, POU3F1, NRXN1, TMCC2, SRRM3

Column: 13059_2025_3638_MOESM11_ESM.xlsx-TAGs_MPAL-b_Progenitor-slot_3
Genes (50): NXPH4, HLA-DRB5, HBA1, HBD, SAA1, LGALS3, RGS16, ZNF705A, HLA-DPB1, HLA-DQA1, CLC, NR4A2, CNRIP1, CD8A, DSP, HLA-DRA, EGR1, TCF4, SOX4, TSC22D1, IRF8, DCN, DNTT, NUCB2, VWA5B2, MMP8, ISG15, MS4A2, FOXI1, PMAIP1, PPP1R1A, COL19A1, LTB, HLA-DMB, CD8B, CXCL12, CD1C, GAS6, SLC38A11, ACY3, LGALS1, CAMK4, FAM178B, ISM2, PLBD1, IL20, HLA-DRB1, SH2D1B, MS4A1, MZB1

Column: 13059_2025_3638_MOESM11_ESM.xlsx-TAGs_MPAL-b_Progenitor-slot_4
Genes (47): CLEC11A, TUBA1B, CES1, FLT3, CCNB2, BCL7A, APP, CD19, BCL11B, DBX2, PRSS57, CTSG, TPSAB1, CENPF, CD9, DAAM1, H2BC12, SPNS3, HBA2, MZB1, PATL2, LAT, CA1, H4C3, NOG, SMPD3, COL4A5, TYMS, MGST1, SOX4, KIAA1210, SNX22, IGSF11, HS3ST2, ITM2C, PPP1R27, PCNA, KLF6, CEACAM6, LDLRAP1, NUCB2, HBB, LBH, APBA2, TCF4, HPGDS, HBA1

Column: 13059_2025_3638_MOESM11_ESM.xlsx-TAGs_MPAL-b_Progenitor-slot_5
Genes (50): HBA2, RGS18, HOPX, SOX4, HLA-DRB1, SPON2, NUCB2, H1-0, H2AC6, VWA5B2, HBB, HLA-DRA, SUCNR1, LGALS1, HLA-DPB1, CD3D, S100A6, JUN, MZB1, NR4A2, TFAP2B, SRGN, TCF4, MPEG1, RGS1, IFIT2, HGF, TCL1A, DUSP1, RGS2, KLF6, H1-2, PRSS57, JUNB, IGSF10, IFITM3, GAS6, MYC, MEST, TSC22D1, SPINK2, EGR1, ISG15, PMAIP1, FLT3, PTGS2, BLVRB, DNTT, FGL2, PLAUR

Column: 13059_2025_3638_MOESM11_ESM.xlsx-TAGs_MPAL-b_Progenitor-slot_6
Genes (50): ADAMTS6, SUCNR1, LTB, PYHIN1, HBB, TUBA1B, HBA2, CACNA1G, KLF6, RGS18, DUSP1, SPNS3, PRSS57, VPREB1, GATA2, ITM2C, FLT3, NUSAP1, H1-0, SRGN, MGST1, H2AC6, BCL7A, RGS1, HBA1, MZB1, MEST, IFITM3, HPGDS, H4C3, HLA-DPB1, COTL1, JUN, BLVRB, JUNB, TSC22D1, H1-2, GZMB, PMAIP1, SOX4, CTSW, CD3D, DNTT, LGALS1, CLEC11A, CD68, IGSF10, NUCB2, SPINK2, ARID5B

Column: 13059_2025_3638_MOESM11_ESM.xlsx-TAGs_MPAL-b_Progenitor-slot_7
Genes (45): OR1J1, TRH, LMNA, MMP8, ADM, SRGN, SDR16C5, S100A6, BTLA, GSN, CNRIP1, DMRTB1, CD14, HBB, IFI44L, CLIC3, HLA-DQA2, S100A11, XCL2, CLEC4C, CYP1B1, JUN, SOX4, CPO, CYSTM1, SLC11A1, CRP, LINGO4, DNTT, SCN3A, ARHGEF10, CLDN3, TNFRSF4, PCDHA12, FXYD1, RGS1, SEL1L3, PEG10, ADRA1A, ANXA3, GIMAP4, CKS1B, CMTM8, ABCG5, DUSP1

Column: 13059_2025_3638_MOESM11_ESM.xlsx-TAGs_MPAL-b_Progenitor-slot_8
Genes (47): HLA-DQA1, CD8A, HLA-DPB1, ISG15, EGR1, TSC22D1, MS4A3, GOLGA6C, NUCB2, LGALS1, NR4A2, CCL7, ZNF385D, MMP8, GATA2, CNRIP1, VPREB1, SPTSSB, SLC11A1, B3GNT6, KLF6, ICOS, TMCC2, MPEG1, HLA-DRA, SLC4A10, HLA-DMB, HBG2, CLC, HLA-DRB5, HSPA6, CD84, TYMP, TKTL1, DDIT4, FLT3, IL20, MMP10, GAS6, FOLR3, DNTT, NCR3, FGL2, ACY3, FCER1A, RGCC, SOX4

Column: 13059_2025_3638_MOESM12_ESM.xlsx-MemorySlot_TAGs_TumorCell-slot_1
Genes (47): TACSTD2, RPS27, IFITM2, AGR3, LCN2, HSPA1A, IFITM3, LGALS3BP, ZFP36L1, EGR1, SELENOP, CEACAM6, UBE2C, PERP, S100A4, RPS15A, NAPSA, SLC25A37, HSPA1B, CD9, TNFSF10, PCSK1N, KRT19, SCGB3A2, SFTA2, LGMN, KRT18, MYO6, RNASE1, EPCAM, TNFRSF12A, SOX4, CD24, DNAJB1, TIMP1, PHLDA2, IFI27, SAT1, TM4SF1, ELF3, FTL, PDZK1IP1, ITGA2, VEGFA, MDK, SCGB3A1, MARCKS

Column: 13059_2025_3638_MOESM12_ESM.xlsx-MemorySlot_TAGs_TumorCell-slot_2
Genes (49): MS4A4A, STMN1, FAM111B, PTTG1, MKI67, LYZ, BPIFB1, TMEM106C, CRIP1, TCIM, FABP7, MACC1, MUC1, EGFL7, CTSH, ZFP36L2, NUSAP1, GAPDH, ECT2, GZMA, LMNA, HLA-B, S100A11, SPRY1, HSP90AA1, HMGB2, TNFAIP2, UBE2C, TOP2A, MMP14, MDK, SEC61G, HMMR, CCNB1, MIF, CENPU, BIRC5, S100P, CCT6A, EMP1, CLU, TMC5, C1QC, CD68, SPON2, FABP5, APOC1, MCL1, CLDN10

Column: 13059_2025_3638_MOESM12_ESM.xlsx-MemorySlot_TAGs_TumorCell-slot_3
Genes (49): S100A9, HLA-B, ACTB, CP, S100A11, SCGB3A1, B2M, CXCL14, SCGB3A2, HSPA1A, SELENOP, CTTN, EEF1A1, MT1E, WFDC2, KRT19, RPS4X, CXCL17, FABP5, VIM, CD24, KRT7, ELF3, LCN2, GSN, FTL, DHCR24, CEACAM6, IFI6, HLA-DRA, SOX4, MDK, IDO1, RNASE1, RPL30, RPL37, FTH1, RPS23, CD74, FN1, NECTIN4, S100P, RPS29, SEC61G, CYB5A, HLA-DRB1, RPS27, RND3, GAPDH

Column: 13059_2025_3638_MOESM12_ESM.xlsx-MemorySlot_TAGs_TumorCell-slot_4
Genes (49): MB21D2, SLC7A11, LAMA4, RFX2, PRX, PLEKHA6, GFOD1, LIMS2, TATDN2, PLEKHG1, JAKMIP2, CSF2RB, GIMAP8, RSAD2, DGKH, SH2D3C, SAXO2, SIGLEC14, TF, RNF125, DIAPH2, NFKBID, PTPRM, PSTPIP2, COL4A1, ZNF365, HOXA7, MNDA, LRRIQ1, SLC18A2, SPAG17, PRICKLE2, SHROOM4, PID1, PHLPP1, LCAT, NTRK2, PTHLH, PTPN1, RUVBL2, LDLRAD1, PTPRB, KDM3B, SHF, SHROOM3, AEBP1, SARNP, IRF8, TEKT1

Column: 13059_2025_3638_MOESM12_ESM.xlsx-MemorySlot_TAGs_TumorCell-slot_5
Genes (50): CXCL8, MS4A6A, NINJ1, HMGB2, S100A11, HLA-DRB5, HEBP2, FOSB, CD74, EAPP, FABP5, ODF2L, CCL18, HLA-DRB1, CCSER1, TMEM176B, FANK1, LAD1, SAA2, HLA-DQA1, RARRES1, GZMA, FHIT, MARCKS, ALPL, EGFL7, CXCL1, LGMN, CCL4, SEC61G, SMIM22, HLA-DQB1, NQO1, MIF, C1QC, MS4A4A, CTSL, KIAA1217, S100P, PON2, NKG7, PTPRK, FAM111B, CCL5, EMP1, HLA-DQA2, CXCL13, CXCL17, UCP2, DPCD

Column: 13059_2025_3638_MOESM12_ESM.xlsx-MemorySlot_TAGs_TumorCell-slot_6
Genes (49): KRT18, FOLR1, ERRFI1, RPS27, TIMP3, ID1, PCSK1N, AGR3, HLA-B, HLA-A, LPCAT1, DST, FTL, HSPA1A, PDZK1IP1, LCN2, IFITM2, GSN, TM4SF1, DSP, EMP2, SOX4, CD74, ISG15, TACSTD2, ITGB6, IFI27, BCAM, LGALS3BP, PIGR, TFPI, FXYD3, IGFBP4, SELENOP, SFTA2, EEF1A1, SFTPB, PDLIM1, SLPI, MDK, IFI6, RPL37, NR4A1, RNASE1, ITGA2, CD9, HLA-DRA, NCOA7, S100A4

Column: 13059_2025_3638_MOESM12_ESM.xlsx-MemorySlot_TAGs_TumorCell-slot_7
Genes (47): FOSB, UBE2C, LMNA, MIF, RGS2, CD8B, CD79B, SAT1, ZFP36L1, FTL, RPS15A, KRT7, CD24, IFITM3, SOX4, ARRDC3, RND3, AREG, EPCAM, MARCKSL1, MARCKS, ABCA1, SLC34A2, PERP, ACTB, CRIP1, IER3, FAM111B, CAPS, TIMP1, HSPA1A, DNAJB1, KRT8, B2M, S100A9, MAFB, COXFA4L3, GAPDH, HSPA1B, IFI27, FTH1, SLC25A37, VEGFA, TNFRSF12A, AGR2, TCIM, SFTPB

Column: 13059_2025_3638_MOESM12_ESM.xlsx-MemorySlot_TAGs_TumorCell-slot_8
Genes (48): LDLR, SFTA2, GPNMB, RPL37, CCT6A, CEACAM6, SFTPA1, KRT7, SLC34A2, RNASE1, RPS23, BNIP3, VIM, MGLL, APOC1, B2M, WFDC2, S100A4, RRAD, KRT18, KRT8, HLA-DRA, S100A11, NCEH1, CTSH, RPL23A, APOE, LSAMP, MIA, FBP1, RPL30, LPCAT1, SFTPA2, SELENOP, SCGB2A1, GNLY, ACTB, RPS27, SCGB3A2, RPS29, RARRES2, FTH1, FN1, IFI6, MAL2, TACSTD2, LAMP3, FABP5

Column: 13059_2025_3638_MOESM12_ESM.xlsx-MemorySlot_TAGs_AT2-2-slot_1
Genes (48): MAFB, GDF15, NFKBIA, CPM, TIGIT, C16orf89, AREG, ARRDC3, HLA-DQB1, NNMT, DMBT1, ZFP36L1, HLA-DQA1, MS4A6A, SLC40A1, ADGRF1, EGR1, MXD1, HLA-A, CXCL13, NAMPT, NR4A1, HLA-DRB1, SAT1, FOSB, TNFRSF18, CD74, HLA-DRA, GPRC5A, PMAIP1, NAPSA, RND1, STEAP4, CXCL17, VEGFA, LGMN, ACTB, GPR183, TACSTD2, EPCAM, TK1, IFITM3, SFTPB, TMEM37, SLC25A37, TMC5, PIGR, MUC1

Column: 13059_2025_3638_MOESM12_ESM.xlsx-MemorySlot_TAGs_AT2-2-slot_2
Genes (48): CLU, CEACAM6, ZFP36L1, DHCR24, HOPX, TNFAIP2, DMBT1, RND1, C16orf89, ADGRF1, EPCAM, MUC1, FTH1, SFTPB, SLC25A37, VIM, AGR2, LAMP3, B2M, TIMP1, GAPDH, CXCL2, TCIM, KRT7, SLC34A2, AZGP1, LRRK2, FAM111B, ACTB, CRIP1, AREG, NAMPT, SAT1, SFTPA2, LMNA, CAPN8, S100A11, CD8B, MCL1, HLA-DRB1, FOSB, KRT8, HLA-DRA, PGC, SCGB3A1, BTG2, CD74, B3GNT7

Column: 13059_2025_3638_MOESM12_ESM.xlsx-MemorySlot_TAGs_AT2-2-slot_3
Genes (50): HLA-DRA, RPS29, LRRK2, SFTPA2, SELENOP, SOX4, CRIP2, SFTPB, RRAD, SLPI, ARID1B, APOC1, LPCAT1, WFDC2, APOE, NAPSA, HLA-A, ACTB, SFTA2, CTSH, SUSD2, RPL37, MDK, HLA-C, SCGB3A2, HLA-B, EMP2, KRT18, LYZ, CEACAM6, IFI6, EEF1A1, RPS27, LAMP3, LGALS3BP, FTL, CD9, VIM, CYP4B1, CD74, LDLR, RNASE1, S100A11, FOXQ1, IGFBP4, FBP1, SFTPA1, PIGR, SELENBP1, GPNMB

Column: 13059_2025_3638_MOESM12_ESM.xlsx-MemorySlot_TAGs_AT2-2-slot_4
Genes (47): PLEKHA6, SAXO2, IRF8, PLEKHH2, CHL1, SPAG16, PPIF, PTHLH, SPAG17, LRRIQ1, LAMA4, SLC18A2, COL4A1, RORA, RSAD2, LAX1, RDH14, SLC27A4, NBPF19, LIMS2, PTPRB, PSTPIP2, AGRP, LCAT, GPR171, TBL1X, PLEKHG1, EGR1, PHLPP1, WAS, MNDA, TMEM154, PUM3, LDLRAD1, GFOD1, JAKMIP2, KDM3B, TATDN2, AEBP1, RFX2, PTPRZ1, NR4A1, RUVBL2, ITGBL1, SBF2, HOXA7, NFKBID

Column: 13059_2025_3638_MOESM12_ESM.xlsx-MemorySlot_TAGs_AT2-2-slot_5
Genes (48): ARRDC3, ATF3, SAT1, RNASE1, CRIP1, FTL, ZFP36L1, CD9, TIMP1, SLC34A2, LGALS3BP, RPS27, C16orf89, TNFSF10, MUC1, TCIM, GDF15, LMNA, PIGR, AGR3, RPS29, SFTPA1, SOX4, SELENOP, AZGP1, ACTB, LRRK2, B2M, CXCL2, SLPI, AREG, TM4SF1, FTH1, SFTPB, SLC25A37, IFITM3, ABHD5, CAPN8, ADGRF1, SPINK1, WFDC2, SCGB3A2, TACSTD2, MYO6, NAPSA, SOCS3, RPS15A, KRT8

Column: 13059_2025_3638_MOESM12_ESM.xlsx-MemorySlot_TAGs_AT2-2-slot_6
Genes (48): NAPSA, LDLRAD1, MEIS2, JAKMIP2, RUNX2, CTSG, SLC27A4, RNF125, ZNF429, RFX2, PTGS1, PRKCB, KDR, SLAMF7, KRT19, P2RY14, IRF8, CMSS1, PID1, TATDN2, ZNF831, RIPOR2, PLEKHA6, RUVBL2, KLRG1, OXSR1, PDE3B, KRT86, KLF9, KLC2, ZKSCAN7, SFN, ISG20, EGR1, SPRR3, TMEM154, PRICKLE2, LCAT, KDM3B, VEGFA, AEBP1, XYLT1, PUM3, ELF3, CXCL17, NBPF19, PIGR, PRELP

Column: 13059_2025_3638_MOESM12_ESM.xlsx-MemorySlot_TAGs_AT2-2-slot_7
Genes (46): GAPDH, CHGB, CCL7, CIMIP1, TMEM37, FTL, SAT1, DERL3, STAB1, NUSAP1, TOP2A, TMEM190, CEACAM6, AREG, FAM111B, ACTB, FTH1, CD8B, LMNA, FOXP3, CPA3, CENPU, AZGP1, ARRDC3, BLK, FOSB, MKI67, ALDH1A3, CD7, SFTPB, HMMR, CD28, ZFP36L1, TNFRSF13C, SLC34A2, SCGB3A2, B2M, ABCA1, FBN1, CAPN8, CAPS, SCGB3A1, CD79B, SOX4, CLU, CALCRL

Column: 13059_2025_3638_MOESM12_ESM.xlsx-MemorySlot_TAGs_AT2-2-slot_8
Genes (49): AZGP1, RNASE1, JUND, FTL, LAMP3, SOX4, MYO6, S100A9, RPS15A, NDRG1, RPL30, EEF1A1, CYB5A, SLC34A2, BCAM, RPS27, MUC1, LPCAT1, CXCL17, RPS29, GAPDH, B2M, ACTB, S100A11, SFTPA1, CAPN8, MUC21, SFTA2, STEAP4, WFDC2, CLU, SPINK5, TACSTD2, VIM, CXCL2, CRIP1, AGR3, TM4SF1, FTH1, CTTN, RPL37, CEACAM6, RPS23, MSLN, FABP5, B3GNT7, SFTPA2, DMBT1, TCIM
